Paper: PMC6599255
Gene lists read by software from the paper's tables and supplementary files (Rummagene). Names were converted to human gene symbols, whatever the organism studied; row order is not kept.

Column: 13000_2019_841_MOESM3_ESM.xlsx-Positively_correlated-gene
Caption: and 8 negative (FDR < 0.05, |log2 FC| > 1; Fig. 4d; Additional file **3**)  Different expressed genes of RNA for BCL2high and BCL2low. (XLSX 1682 kb)
Genes (523): AADAC, ABCB1, ABCC8, ACADL, ACR, ADAM22, ADAMTS1, ADAMTS14, ADAMTS15, ADAMTS4, ADGRL3, ADM2, AGR2, AJAP1, AJUBA, ALKAL1, ANTXRL, APLN, APOD, ARHGAP5, ARK2C, ASB11, ASCL4, ASIC1, ASIC5, ASPG, ATP12A, ATP1A3, ATP1B4, ATP9A, ATRNL1, AUTS2, AVPR1A, AVPR1B, AZGP1, B4GALNT1, B4GALNT4, BARX2, BBOX1, BCAN, BCL2, BEND6, BEND7, BMP10, BMPER, BMX, BNC1, C19orf33, C1orf87, C2orf80, C3orf22, C5orf46, CACNG4, CADM2, CAMK2N1, CAMK2N2, CAPN13, CASKIN1, CBLN2, CCDC184, CCL1, CCNJL, CD1B, CDH11, CDH18, CDH22, CDK5R2, CDKL4, CEACAM6, CEP112, CEP70, CES3, CFAP47, CGN, CHAT, CHD5, CHI3L1, CHMP1B, CIMIP2C, CLDN5, CLNK, CLRN1, CLSTN2, CNBD1, CNN3, CNTFR, CNTN1, CNTNAP5, COBLL1, COL21A1, COL27A1, COL2A1, CORO2B, CPA3, CPA5, CREG2, CRYGN, CTAG1B, CTAG2, CTNND2, CTXN3, CYP27C1, CYP46A1, DBNDD1, DCDC2, DDX25, DGKK, DIO2, DISP3, DLX1, DLX3, DMC1, DNAH6, DNM1, DNTT, DOC2A, DOCK3, DOK5, DPP10, DPPA3, DPYSL3, DSCAML1, DSG2, DSG3, DUSP4, DYNAP, DYTN, EBF3, EBF4, ECEL1, EDIL3, EDN3, EFNB3, EPB41L1, EPHA2, EPHA6, EPHA7, EPHB1, EPYC, ESRP1, ESYT3, EYA1, F7, FAM167A, FAM171A2, FAM221B, FAM47E, FBLN1, FER1L6, FEV, FGF16, FHIP1A, FLG, FLG2, FLNC, FLRT3, FMO1, FOXA3, FOXC1, FOXC2, FOXD4L5, FOXF1, FOXF2, FOXQ1, FUT6, GABRA2, GABRB2, GABRD, GAL3ST1, GARIN4, GAS2, GASK1A, GCSAML, GDF10, GDNF, GJA1, GJA3, GJB2, GLI3, GLP1R, GLRB, GLYATL2, GNG4, GPR173, GPR63, GPR87, GPX5, GRAMD2A, GREB1, GRID2IP, GRIN2B, GRM4, GSG1L, GSX1, GXYLT2, HAS1, HDGFL3, HHIP, HLF, HOPX, HOXC10, HOXC11, HOXC12, HOXC4, HOXC5, HOXC6, HOXC8, HOXC9, HOXD12, HOXD13, HRNR, HS3ST1, HS6ST2, HSPA4L, HTR3A, IGDCC4, IGLON5, IL9R, INHBA, INSC, INSL5, IRX5, ITGA2, ITGAD, ITGB8, JPH1, KCNA1, KCNA7, KCNB1, KCNH6, KCNJ11, KCNJ6, KCNK10, KCNK16, KCNK17, KCNK9, KCTD19, KIAA1217, KIF5C, KIF7, KIRREL2, KLHL1, KLHL23, KRT17, KRT6B, KRT8, LAMB4, LAYN, LCE5A, LCN8, LGI3, LHFPL6, LHFPL7, LMO1, LOXL4, LRCH2, LRRN1, LUM, LY6D, LY6H, LYPD1, LZTS1, MAG, MAGEE2, MAGEL2, MAP1A, MAPK10, MAST1, MAT1A, MCAM, MDFI, MDGA1, MED12L, MEGF10, MEX3B, MKRN3, MMP2, MS4A2, MSI2, MSX1, MT3, MUC16, MUC4, MYCN, MYH14, MYLK2, MYO1B, MYO5C, MYOM2, NANOS2, NBEA, NDST3, NECTIN3, NEGR1, NEK5, NETO1, NFATC4, NKD1, NKX3-1, NKX3-2, NLRP2, NME5, NNMT, NOG, NOS2, NOVA1, NPAP1, NPAS3, NPHP1, NRP1, NRTN, NRXN1, NRXN3, NT5E, NTRK3, NUDT11, NXNL1, OBP2B, OBSL1, OGDHL, ONECUT1, OPALIN, OPRK1, OR10J5, OR11H12, OR13C3, OR2G2, OR2G3, OR4M2, OR4N4, OR4Q3, OTX1, P2RY14, P3H3, PABPC4L, PACSIN1, PARD3, PAWR, PAX2, PCDHB10, PCDHB11, PCDHB12, PCDHB14, PCDHB16, PCDHB2, PCDHB3, PCDHB4, PCDHB6, PCDHB8, PCDHB9, PCP4, PCSK1N, PDE10A, PDE8B, PDE9A, PDPN, PGBD5, PHEX, PHF21B, PHKA1, PIWIL1, PLAG1, PLCH1, PLEKHA6, PLXNA4, PNCK, PNLDC1, PNMA5, POSTN, POU1F1, POU3F3, PPP1R1C, PPP1R3A, PPP4R4, PRAMEF20, PREX2, PRG3, PROZ, PRPH, PRR23A, PRRG1, PSD2, PTCH1, PTCHD4, PTCRA, PTH2, PTPN14, PTPRS, PWWP3B, RADX, RASD1, RASGRF1, RASL12, RASSF6, RBFOX1, RBMXL3, RFLNA, RHOXF2B, RLN1, RNASE12, RNF150, RNF17, RORB, ROS1, RSPH4A, RTP5, SACK1B, SALL3, SALL4, SAMD12, SCARA3, SCN2A, SCN9A, SCRT2, SCT, SCUBE3, SDK2, SELENOP, SEMA3D, SEMA5A, SEMA5B, SERPINA10, SFTPA1, SH2D7, SH3BP4, SHC3, SHD, SHISAL1, SIX3, SLC16A14, SLC16A2, SLC17A2, SLC17A3, SLC17A7, SLC26A9, SLC27A6, SLC29A4, SLC30A2, SLC32A1, SLC35F3, SLC38A3, SLC44A3, SLC4A4, SLC7A3, SLCO1B3, SMO, SMOC1, SNCAIP, SNORC, SOX1, SOX11, SP7, SP9, SPATS1, SPDYC, SPEG, SPMIP8, SPSB4, SRGAP3, SRPX, SSTR2, ST18, STC2, STK33, STMN2, SVEP1, SYCP1, SYDE1, SYT4, TAAR1, TAFA5, TBATA, TBX4, TBXT, TCL1A, TDRD9, TEX101, TGM7, TKTL1, TLL2, TLR3, TMEFF1, TMEFF2, TMEM132E, TMEM52B, TMPRSS3, TMSB15A, TNFRSF11B, TNFRSF19, TNFSF11, TRIM6-TRIM34, TRPC4, TTC23L, TTLL2, TULP2, TWIST1, UBE2QL1, UBE2U, UGT3A2, USP44, VANGL2, VASH2, VAX2, VGLL3, VPREB1, VSX1, WDR86, WSCD2, WT1, XDH, ZBTB7C, ZFPM2, ZFYVE9, ZNF114, ZNF334, ZNF541, ZNF556, ZNF648, ZNF676, ZNF711, ZNF727, ZNF883, ZNF99

Column: 13000_2019_841_MOESM3_ESM.xlsx-Negatively_correlated-gene
Caption: and 8 negative (FDR < 0.05, |log2 FC| > 1; Fig. 4d; Additional file **3**)  Different expressed genes of RNA for BCL2high and BCL2low. (XLSX 1682 kb)
Genes (899): ABCA8, ABCC3, ABI3, ABLIM3, ACE2, ACSL1, ACSM6, ADA2, ADAM23, ADAMDEC1, ADAMTS19, ADAMTS2, ADAMTS5, ADAP1, ADAP2, ADCY8, ADGRB3, ADGRE3, ADGRV1, ADM, ADORA3, ADRA1D, ADRA2C, AFP, AGT, AGTR1, AGTRAP, AIFM3, AIM2, AIRE, AKR1C2, ALOX5AP, ALPG, ALPP, AMDHD1, AMELX, ANKRD34B, ANKRD55, ANO3, ANOS1, ANXA2, ANXA5, APOA2, APOBEC3A, APOC2, AQP9, ARAP3, AREG, ARGFX, ARHGAP24, ARHGAP29, ARHGAP44, ARHGEF10L, ARSF, ARSI, ART3, ASB5, ASGR1, ASGR2, ATP13A4, B3GALT1, B3GALT5, B3GNT6, BAIAP3, BARX1, BASP1, BCL2A1, BCL2L14, BCL6, BDKRB1, BDKRB2, BIRC7, BRINP3, BSND, C12orf56, C19orf38, C1QA, C1QB, C1QC, C1QL1, C1orf116, C1orf162, C2, C2CD4A, C2CD4B, C2CD4C, C2orf66, C3, C3AR1, C3orf70, C4BPA, C5AR1, C5AR2, C8orf48, CA4, CABP4, CACNA1B, CACNA2D1, CACNA2D2, CACNA2D4, CACNG6, CACNG8, CADM1, CAMK1, CAMK2B, CAMSAP2, CARD14, CARD16, CASP1, CASP5, CASR, CAST, CATIP, CATSPER1, CAV1, CAVIN3, CCDC42, CCDC60, CCL22, CCL23, CCL24, CCN2, CCR1, CCR5, CD101, CD14, CD163, CD163L1, CD177, CD1D, CD200R1, CD207, CD276, CD300C, CD300E, CD300LB, CD300LD, CD36, CD4, CD68, CD86, CD93, CDA, CDC42EP1, CDC42EP3, CDH6, CDHR1, CDKN2B, CDO1, CEBPB, CELA1, CEP15, CER1, CES1, CETP, CFAP141, CFAP161, CFAP221, CFB, CFHR3, CFHR4, CFP, CGA, CH25H, CHDH, CHRM1, CHRM2, CHST15, CHST8, CHSY3, CIMAP1B, CIMAP1C, CKM, CLCA1, CLCN1, CLEC1A, CLEC2L, CLEC4A, CLEC4E, CLEC6A, CLEC7A, CMTM5, COL11A1, COL20A1, COL25A1, COL6A5, COL6A6, COL9A2, COMTD1, COPZ2, COTL1, CPAMD8, CPE, CPM, CPNE4, CR1, CREB5, CRHBP, CRHR2, CRIP1, CRISPLD2, CSAG2, CSMD3, CST3, CT45A6, CTNNA2, CTSB, CTSD, CTSH, CTSL, CTSS, CTSV, CTSZ, CX3CR1, CXCL10, CXCL11, CXCL16, CXCL9, CYB5R2, CYBB, CYP19A1, CYP1B1, CYP26B1, CYP27A1, CYRIA, DAAM2, DBX2, DCAF4L2, DCHS2, DDIT3, DES, DEUP1, DGKI, DHRS9, DKK1, DKK2, DMRT1, DMRT3, DMRTA1, DNAJC5B, DOCK6, DOK2, DPEP3, DTNA, DUSP26, DUSP8, EBI3, ECHDC3, EDNRB, EFNA2, EFNA5, EGR4, ELAVL4, EMILIN3, EMX2, EN2, EPB41L3, EPHA3, EPHA5, EPHB2, EPN3, EPS8, EPS8L3, ETV7, F5, FABP6, FAM133A, FAM135B, FAM151B, FAM162B, FAM163A, FAM181B, FAM20A, FAM20C, FAM43B, FBLN5, FBP1, FCAMR, FCAR, FCER1G, FCER2, FCGR1A, FCGR2A, FCGR2B, FCGR2C, FCGR3A, FCGR3B, FCN1, FEZ1, FFAR2, FFAR4, FGD2, FGD4, FGL2, FGR, FIGN, FLVCR2, FN1, FOLR2, FOXI2, FPR1, FPR2, FRAT1, FREM1, FSTL5, G0S2, GAA, GABRA1, GABRG1, GABRG2, GABRR1, GAL, GALNTL6, GASK1B, GATA5, GCHFR, GCKR, GDPD4, GGT1, GGTLC2, GIMAP4, GIMAP8, GJA4, GJA5, GJD4, GLDN, GNA14, GOLGA6C, GPBAR1, GPC3, GPR158, GPR20, GPR25, GPR37, GPR50, GPR65, GPRC6A, GRHL3, GRIK2, GRN, GSTM3, GTSF1L, GUCY2C, H1-2, H2AC18, H2AC20, HBE1, HBG2, HCK, HCN1, HCN4, HES1, HES4, HIF3A, HK3, HLA-DQA2, HMOX1, HMX2, HMX3, HNMT, HORMAD1, HOXB7, HPD, HPSE2, HRC, HRCT1, HRH1, HS3ST6, HS6ST3, HSD11B1, HSPA6, HSPB6, HTR1D, HTR2C, HTR7, HTRA4, HUNK, HYAL4, IER3, IFI27, IFI30, IFNGR1, IFNGR2, IGF2BP1, IGFL2, IGSF11, IGSF5, IGSF6, IL10, IL13RA2, IL1R2, IL1RAPL1, IL1RN, IL22RA2, IL23R, IL27, IL3, IL31RA, IL33R, IL4I1, IL5RA, INAVA, INPP5J, IRF6, IRX6, ISL2, ITGA7, ITGAM, ITGAX, ITGB2, ITGB4, ITIH1, ITLN1, JAML, JOSD2, JPH4, KCND2, KCNE1, KCNH3, KCNH7, KCNJ15, KCNJ2, KCNJ3, KCNK1, KCNK12, KCNMA1, KCNQ1, KCNS3, KCNT2, KCNV1, KCTD12, KDM4E, KIAA0513, KIAA1210, KIF25, KLF14, KLF15, KLF4, KLHDC7A, KLHL30, KLK1, KLK13, KLK2, KLRG2, KRT19, KRT23, KRT7, KRTAP10-3, L1TD1, LAMA2, LAMP5, LBX1, LDLRAD3, LEP, LFNG, LGALS1, LGALS2, LGALS3, LHCGR, LHX9, LILRA1, LILRA2, LILRA3, LILRA5, LILRA6, LILRB1, LILRB2, LILRB3, LILRB4, LIPN, LMNA, LMX1B, LPAR3, LPIN3, LPL, LRIG3, LRP1, LRRC25, LRRC7, LRRK2, LY86, LY96, LYNX1, LYVE1, LYZ, MAB21L3, MAFB, MAGEA1, MAGEA4, MAGEA6, MAGEC1, MAGEC2, MAGI1, MAOA, MAOB, MAP1LC3A, MAP3K6, MAPK15, MARCKS, MARCO, MARVELD2, MCEMP1, MEFV, MEGF9, MEIOB, MEIS2, MGARP, MGAT4C, MMEL1, MMP1, MMP7, MNDA, MOCOS, MPEG1, MRAP2, MROH2B, MS4A14, MS4A4A, MS4A6A, MS4A7, MSH4, MSR1, MT1A, MT1E, MT1F, MT1G, MT1H, MTARC1, MTSS1, MUC12, MVP, MYBPC1, MYBPHL, MYH8, MYO10, MYO16, MYO6, MYO7A, MYOF, NAMPT, NCAM2, NCF1, NCF2, NCKAP1, NDST4, NEBL, NECAB2, NECTIN4, NFAM1, NHS, NICOL1, NINJ1, NKAIN1, NKAIN3, NKAIN4, NKX2-5, NLRC4, NLRP11, NLRP12, NMNAT2, NMUR1, NOD2, NOS1, NOX3, NPHS2, NPL, NPY2R, NRG2, NRP2, NTM, NTN4, NTNG1, NUP62CL, NWD1, NXF2, NYAP2, OCM2, ODAD3, OLAH, OLIG1, ONECUT2, ONECUT3, OPCML, OPLAH, OR10G4, OR10X1, OR4F5, OR52E4, OR52E8, OR52K1, OR52K2, OR56A5, OR5AU1, OR6T1, OR7A5, OR8D4, OSBPL6, OSCAR, OTOF, OTP, OVCH1, OXGR1, P2RY13, PABPC5, PADI3, PADI6, PAK5, PAPPA, PCDH15, PCDH20, PCDH9, PCOLCE2, PCSK2, PCSK5, PCSK6, PCSK9, PDE2A, PDE4A, PDK4, PDYN, PEG10, PFKFB4, PGAP4, PGC, PGLYRP4, PGM5, PHACTR3, PI3, PID1, PILRA, PKNOX2, PLA2G2F, PLA2G7, PLAAT3, PLAT, PLAUR, PLBD1, PLCD3, PLD2, PLD3, PLEKHN1, PLPPR1, PLPPR4, PLXNB3, PNMT, PNPLA1, POF1B, POU2F2, POU4F1, POU4F2, PPARGC1A, PPFIBP2, PPP1R17, PPP1R27, PRDM14, PRELP, PRL, PRLR, PRND, PROX1, PRSS1, PRSS3, PSAP, PSG1, PSG4, PTAFR, PTCHD3, PTGFR, PTGIS, PTHLH, PTPN5, PTPRH, PTPRJ, PTPRO, PTPRZ1, RAB11FIP5, RAB17, RAB31, RASAL1, RASEF, RASSF4, RBM47, RBMS3, RBP7, RCN3, RD3, REG1A, REG1B, RELN, RGL3, RGS2, RHBG, RIPPLY2, RLN3, RNASE1, RNASE6, RND3, RNF175, RNF182, ROBO1, ROR1, RP1, RPGRIP1, RPH3A, RRAS, RSPO2, RUFY4, RUNX1T1, RXFP2, RXRA, RYR2, RYR3, S100A10, S100A11, S100A12, S100A4, S100A5, S100A6, S100A7, S100A8, S100A9, S1PR3, SAMD4A, SAMHD1, SASH1, SAT1, SATB2, SCGN, SCIMP, SCN7A, SCPEP1, SCUBE1, SDC2, SDC3, SECTM1, SEL1L2, SEMA6B, SERINC2, SERPINA1, SGMS2, SGSH, SHE, SHISA4, SHOX2, SHROOM1, SHTN1, SIGLEC10, SIGLEC11, SIGLEC14, SIGLEC16, SIGLEC7, SIGLEC9, SIRPB1, SIRPB2, SIRPD, SLAMF9, SLC10A2, SLC10A4, SLC11A1, SLC12A8, SLC15A3, SLC1A3, SLC1A6, SLC22A1, SLC22A15, SLC2A6, SLC30A8, SLC35D3, SLC37A2, SLC43A2, SLC46A2, SLC49A3, SLC5A12, SLC5A4, SLC6A12, SLC7A7, SLC8A1, SLC9A2, SLC9A9, SMCO4, SMPDL3A, SMTNL2, SNAP25, SNAP91, SNCG, SORT1, SOWAHC, SPANXN3, SPATA16, SPOCK1, SRGAP1, SRRM3, ST6GAL2, ST6GALNAC5, ST8SIA3, STATH, STEAP4, STK32A, STS, STUM, STX11, STX1A, SYCE1, SYCE3, SYT17, SYT3, TBC1D12, TBC1D9, TCF23, TCIRG1, TCN2, TDRD10, TDRD5, TEAD1, TEK, TFEB, TGIF2LX, TGM2, THBS1, THEMIS2, THSD4, TICAM2, TIMP3, TIMP4, TKTL2, TLDC2, TLR4, TLR5, TLR8, TMED7-TICAM2, TMEM120A, TMEM169, TMEM176A, TMEM176B, TMEM236, TMEM38A, TMEM72, TMT1B, TMTC1, TNFAIP2, TNFRSF1B, TNFRSF8, TNFSF10, TNFSF12, TNK1, TOX2, TP53INP2, TPO, TPPP3, TPRG1, TRDN, TREM1, TRIM7, TRIM72, TRPC6, TRPM4, TRPV4, TSPAN12, TSPAN15, TUBB2B, TWIST2, TXNDC2, TYMP, TYROBP, UBTD1, UBXN11, UGT2B7, ULBP2, UNC5A, UNC5C, UNC5D, UPB1, UPP1, UTS2, VCAN, VDR, VENTX, VIP, VIT, VLDLR, VMO1, VNN2, VSIG4, VSIR, VWA2, WARS1, WDR72, WIPF3, WLS, WNK3, WSCD1, WWC1, XKR7, ZMYND15, ZNF366, ZNF385A, ZNF503, ZNF703, ZNF804B

Column: 13000_2019_Article_841.nxml--Variables
Genes (10): BCL2, CEBPA, DNMT3A, FLT3, IDH1, IDH2, NPM1, RUNX1, TET2, TP53
